Source: Rummagene, which extracts columns of genes from supplementary tables. Genes are given as human symbols even where the study used another organism, and not in the table's order.

Genes (224): ADGRG1 ADGRL1 ADGRL3 ADNP AFF3 AFF4 AHCTF1 AMFR APP ARID4A ASH2L ATF4 ATF6B BAZ1B BAZ2A BMPR2 BPTF BRD8 BRWD1 BTF3 BUD31 CBFB CCSER2 CD47 CEBPZ CHD8 CHRM3 CIAO1 CNOT7 CNOT8 CNR1 CREB1 CSRNP2 CUX1 CXADR CXCR4 DAZAP2 DCC DDR1 DEAF1 DERL1 DPF2 DRAP1 E2F4 E2F5 EPHA3 EPHA4 EPHA5 EPHA7 EPHB1 EPHB2 ERBB4 FGFR1 FGFR3 FKBP3 FOXK2 FOXN3 FOXP2 FUBP1 FUBP3 GABARAP GABARAPL1 GABBR1 GPC1 GPR107 GRM7 GTF2A1 GTF2F1 GTF3A GTF3C1 GTF3C2 GTF3C3 GTF3C5 HBP1 HIF1A HINFP HMG20A HSF4 IGF1R ILF2 ILF3 ITGB1 ITGB1BP1 KLF6 KLF7 KMT2A LANCL1 LENG8 LGALS3BP LGR4 LIFR LMO4 LPAR2 LRP1 LRP6 LRP8 LZTR1 MAX MAZ MBD1 MEIS1 MGA MLLT10 MTA1 MXI1 MYC NAT14 NEO1 NFE2L1 NFIB NFYB NFYC NR2C1 NR2C2 NR2F1 NRP1 NRXN1 NRXN2 NTRK2 NTRK3 NUP98 PA2G4 PAQR3 PAX3 PAX6 PAXBP1 PBX1 PLXNA1 PLXNA2 PLXNA3 PLXNB1 PLXNB2 PNN POU5F1 PTCH1 PTPRD PTPRF PTPRG PTPRM PTPRS PTPRZ1 PTTG1 RABGAP1 RB1CC1 RBPJ ROBO1 ROBO2 ROBO3 RORA RUNX1T1 RYK SATB1 SCARB2 SDC3 SEC62 SEMA4C SEMA6A SEMA6D SMAD1 SMAD2 SMAD4 SMAD5 SMARCA1 SMARCA5 SORT1 SOX2 SOX4 SREBF1 SREBF2 STAT1 STAT2 STAT3 SUPT4H1 SUPT6H SYT1 SYT11 SYT4 TAF1C TARDBP TCERG1 TCF25 TCF3 TCF4 TEAD1 TFAM TFDP1 TFG TFRC THRA TOMM20 TOMM22 TOMM70 TP53 TRA2B TRAM1 TRIM22 TSC22D1 TSPAN3 TSPAN7 TUB UBTF UNC5C USF1 VEZF1 XPO7 YBX1 YY1 ZBTB17 ZBTB35 ZBTB38 ZEB2 ZHX1 ZIC2 ZNF140 ZNF143 ZNF148 ZNF197 ZNF207 ZNF219 ZNF24 ZNF423 ZNF521 ZNF91 ZRANB2
Column: pone.0173106.s004.docx-0-Ensembl
Caption: (similar to or higher than the average level of expression observed for house-keeping genes; **S1 Table**)  Table of TF and receptors: 225 transcription factors and receptors, which were consistently expressed in our tumors at intermediate or high level of expression (similar or higher than average house-keeping gene expression level).TF-Transcription Factor.(DOCX)  Click here for additional data file

Genes (139): ADGRG1 ADGRL1 ADNP AFF3 AHCTF1 AMFR APP ARID4A ASH2L BAZ1B BAZ2A BPTF BRD8 BRWD1 BTF3 CCSER2 CD47 CEBPZ CHD8 CNOT7 CNR1 CREB1 CSRNP2 CXADR CXCR4 DACH1 DAZAP2 DDR1 DPF2 DRAP1 E2F4 E2F5 FGFR1 FGFR3 FKBP3 FOXN3 FOXP2 FUBP1 FUBP3 GABARAP GABARAPL1 GPR21 GTF3A GTF3C1 GTF3C2 GTF3C3 GTF3C5 HBP1 HIF1A HINFP HMG20A HSF4 ITGB1 KLF6 KLF7 LANCL1 LENG8 LGR4 LIFR LMO4 LRP6 LRP8 LZTR1 MAZ MBD1 MEIS1 MGA MTA1 MYC NAT14 NFE2L1 NFIB NFYB NFYC NR2C2 NR2F1 NUP98 PAQR3 PAX3 PAX6 PAXBP1 PBX1 PTCH1 RB1CC1 ROBO1 ROBO2 ROBO3 RORA RUNX1T1 RYK SATB1 SCARB2 SEC62 SMAD1 SMAD2 SMAD4 SMAD5 SMARCA1 SMARCA5 SOX2 SOX4 STAT1 STAT2 STAT3 SUPT4H1 SUPT6H TAF1C TCF25 TCF3 TCF4 TEAD1 TFAM TFG TOMM20 TOMM22 TP53 TRA2B TRAM1 TUB UBTF UNC5C USF1 VEZF1 YBX1 YY1 ZBTB35 ZBTB38 ZHX1 ZIC2 ZNF140 ZNF143 ZNF148 ZNF197 ZNF207 ZNF219 ZNF423 ZNF521 ZNF91 ZRANB2
Column: pone.0173106.s004.docx-0-Gene_symbol

Paper: PMC5332108
